Paper: PMC6179307
Source: Rummagene, which extracts columns of genes from supplementary tables. Genes are given as human symbols even where the study used another organism, and not in the table's order.

Column: pgen.1007693.s007.docx-0-Human_Ortholog
Caption: total of 14 candidate ELT-2-interacting proteins were identified using liquid chromatography-tandem mass spectrometry (LC–MS/MS) (**S1 Table**)  List of candidate pull-down proteins interacting with ELT-2 during P. aeruginosa infection.The human homolog for these proteins was retrieved from wormbase using the simplemine tool. N.A; not available.(DOCX)  Click here for additional data file
Genes (13): ACADM CKMT1A CRYAB EIF3E EPHX1 GNB4 HSPG2 IARS1 PNP PSMC5 RAB8B SGTA TUBA1C
